Paper: PMC5587983
Gene lists read by software from the paper's tables and supplementary files (Rummagene). Names were converted to human gene symbols, whatever the organism studied; row order is not kept.

Column: ol-14-03-3473.nxml--Transcription_factor
Caption: downregulated target genes. These results were determined using the TFBS prediction tool from UCSC (**Table I**)  Key methylation sitesRHBDL3KCNT1PLCH2CCKBRGRM2RASGRP2LMO7ITPKAPHYHIPRHBDL1FBLN2CNGB1SYT7OLFM1
Genes (18): NFE2L1 GATA3 PAX5 PAX4 HNF4A FOXO3 STAT5A IRF1 HMX1 POU6F1 RREB1 PPARG TP53 RFX1 PAX6 SREBF1 IRF2 GATA1

Column: ol-14-03-3473.nxml--Closest_TSS_gene_name
Genes (14): CCKBR OLFM1 SYT7 ITPKA KCNT1 PHYHIP FBLN2 CNGB1 LMO7 RHBDL1 PLCH2 GRM2 RHBDL3 RASGRP2
